Paper: PMC6496033
Source: Rummagene, which extracts columns of genes from supplementary tables. Genes are given as human symbols even where the study used another organism, and not in the table's order.

Column: CPR-48-671.nxml--Marker
Caption: carried out using Becton Dickinson (BD) FACS Caliber apparatus. Samples were prepared as follows: **1**  Antibody cocktails used for flow cytometric analysisCD7CD3CD14CD19CD33CD34CD44CD45CD73CD90CD133CD235aBD Pharmingen 7‐AAD Staining Solution
Genes (11): THY1 GYPA CD34 CD33 CD44 CD19 PROM1 NT5E PTPRC CD7 CD14
